Paper: PMC6775213
Gene lists read by software from the paper's tables and supplementary files (Rummagene). Names were converted to human gene symbols, whatever the organism studied; row order is not kept.

Column: Table_2.xlsx-sheep_rawcounts-Unnamed_0; Table_2.xlsx-goat_rawcounts-Unnamed_0; Table_2.xlsx-sheep_normcounts-Unnamed_0; Table_2.xlsx-goat_normcounts-Unnamed_0
Caption: normalized the expression based on the read counts for endogenous reference genes (Figure 5, **Table S2**)  Raw and normalized gene expression values for LRC genes in goat and sheep tissues and cell types  Click here for additional data file
Genes (12): ACTB, FCAR, GAPDH, GP6, LAIR1, NCR1, OSCAR, PPIA, RPL13A, SDHA, TARM1, YWHAZ
